Paper: PMC7917221
Gene lists read by software from the paper's tables and supplementary files (Rummagene). Names were converted to human gene symbols, whatever the organism studied; row order is not kept.

Column: fcell-09-616711.nxml--Gene
Caption: leukemia virus (Invitrogen) was used as the template for PCR (primers are shown in **Table 2**)  Primers for RT-PCRmiR-203aWT1BMI1XIAPGAPDHU6EGR1
Genes (5): XIAP GAPDH WT1 BMI1 EGR1
